Paper: PMC6768764
Source: Rummagene, which extracts columns of genes from supplementary tables. Genes are given as human symbols even where the study used another organism, and not in the table's order.

Column: v1.xml-Table_2-Gene
Genes (10): CC2D2A, CDHR1, CRX, EYS, GPR179, INVS, PCARE, PROM1, PRPH2, RPE65
